Paper: PMC8505699
Source: Rummagene, which extracts columns of genes from supplementary tables. Genes are given as human symbols even where the study used another organism, and not in the table's order.

Column: Table2.XLSX-Sheet1-Table_S1_The_differentially_expressed_hypoxia-related_genes
Caption: Click here for additional data file
Genes (76): ADORA2B ALDOA AMPD3 ANKZF1 ANXA2 ATF3 ATP7A B4GALNT2 BCAN CA12 CAV1 CAVIN1 CAVIN3 CCN1 CCN5 CHST2 COL5A1 CSRP2 DCN DDIT3 DDIT4 DPYSL4 DTNA DUSP1 EFNA1 EFNA3 ENO1 ENO3 FBP1 FOS GAPDH GPC3 GPI GYS1 HEXA HK1 HOXB9 HSPA5 IGFBP3 IL6 INHA JMJD6 KDELR3 KIF5A LOX MIF MT1E MT2A NDRG1 NDST1 NDST2 NEDD4L NOCT P4HA2 PCK1 PDGFB PDK1 PFKP PGF PGK1 PHKG1 PLAC8 PLIN2 PPFIA4 PRKCA RRAGD S100A4 SAP30 SERPINE1 SLC2A1 SLC2A5 STC1 STC2 TES TPD52 ZFP36

Column: Table4.XLSX-Sheet1-Table_S2_200_hypoxia-related_genes
Caption: Click here for additional data file
Genes (200): ACKR3 ADM ADORA2B AK4 AKAP12 ALDOA ALDOB ALDOC AMPD3 ANGPTL4 ANKZF1 ANXA2 ATF3 ATP7A B3GALT6 B4GALNT2 BCAN BCL2 BGN BHLHE40 BNIP3L BRS3 BTG1 CA12 CASP6 CAV1 CAVIN1 CAVIN3 CCN1 CCN2 CCN5 CCNG2 CDKN1A CDKN1B CDKN1C CHST2 CHST3 CITED2 COL5A1 CP CSRP2 CXCR4 DCN DDIT3 DDIT4 DPYSL4 DTNA DUSP1 EDN2 EFNA1 EFNA3 EGFR ENO1 ENO2 ENO3 ERO1A ERRFI1 ETS1 EXT1 F3 FAM162A FBP1 FOS FOSL2 FOXO3 GAA GALK1 GAPDH GAPDHS GBE1 GCK GCNT2 GLRX GPC1 GPC3 GPC4 GPI GRHPR GYS1 HACL2 HAS1 HDLBP HEXA HK1 HK2 HMOX1 HOXB9 HS3ST1 HSPA5 IDS IER3 IGFBP1 IGFBP3 IL6 INHA IRS2 ISG20 JMJD6 JUN KDELR3 KDM3A KIF5A KLF6 KLF7 KLHL24 LALBA LARGE1 LDHA LDHC LOX LXN MAFF MAP3K1 MIF MT1E MT2A MXI1 MYH9 NAGK NCAN NDRG1 NDST1 NDST2 NEDD4L NFIL3 NOCT NR3C1 P4HA1 P4HA2 PAM PCK1 PDGFB PDK1 PDK3 PFKFB3 PFKL PFKP PGAM2 PGF PGK1 PGM1 PGM2 PHKG1 PIM1 PKLR PKP1 PLAC8 PLAUR PLIN2 PNRC1 PPARGC1A PPFIA4 PPP1R15A PPP1R3C PRDX5 PRKCA PYGM RBPJ RORA RRAGD S100A4 SAP30 SCARB1 SDC2 SDC3 SDC4 SELENBP1 SERPINE1 SIAH2 SLC25A1 SLC2A1 SLC2A3 SLC2A5 SLC37A4 SLC6A6 SRPX STBD1 STC1 STC2 SULT2B1 TES TGFB3 TGFBI TGM2 TIPARP TKTL1 TMEM45A TNFAIP3 TPBG TPD52 TPI1 TPST2 UGP2 VEGFA VHL VLDLR WSB1 XPNPEP1 ZFP36 ZNF292
